Paper: PMC9448820
Source: Rummagene, which extracts columns of genes from supplementary tables. Genes are given as human symbols even where the study used another organism, and not in the table's order.

Column: 41421_2022_Article_442.nxml--Gene_name
Caption: the samples (n = 386), while the remaining samples constituted dataset B (n = **1**)  Nineteen proteins selected by genetic algorithm and previously known associations with thyroid physiology or pathologyANXA1LGALS3FN1CLUAK1STAT1PEBP1CALRPRKDCMATN2AHSGHSPB1TBCATHY1SIAEHGSMTPNRPL24CORO7
Genes (19): SIAE HGS PRKDC FN1 AK1 CORO7 STAT1 MTPN CLU ANXA1 AHSG PEBP1 LGALS3 TBCA THY1 MATN2 RPL24 CALR HSPB1
